Paper: PMC3282082
Gene lists read by software from the paper's tables and supplementary files (Rummagene). Names were converted to human gene symbols, whatever the organism studied; row order is not kept.

Column: oncotarget-02-1254.nxml--Grouped_Genes
Caption: To gain insight into the biological functions affecting by these 20**1**  Functional classification of the 97 genes associated with response to GSK461364AThe DAVID Gene Functional Classification Tool was used to analyze the 97 genes targeted by the 201 shRNAs associated with response to GSK461364A. The resultant groupings and 50 genes are listed here, together with the average shRNA relative abundance (drug treatment vs. mock treatment) on a log2 scaleCell surface receptor linked signal transductionCSF1RDDR1EGFRGUCY2DIGF1RKITTGFBR1TIE1Protein kinaseBMXCAMKK1CDC7CDK7CSNK1G1CSNK2A2DYRK4EIF2AK2ICKLATS2MAP2K6MAP2K7MAP3K13MAPK10MAPK14MAPK15MAST4PFKPSCYL3SGK3SLKTAOK2M-phase of mitotic cell cycleANAPC5/APC5CDC16CDC20CDC27Nuclear hormone receptor, ligand-bindingNR1I3NR2C1/TR2NR2C2/TR4NR2E3NR3C2NR4A2/NURR1NR4A3/NOR1NR5A1RARAProtein-tyrosine phosphataseDCCPTPRDPTPRFPTPRG
Genes (42): DCC, EIF2AK2, CDC16, SGK3, MAPK14, CDK7, PTPRF, PFKP, CSNK1G1, NR5A1, TIE1, CDC27, SLK, CILK1, LATS2, MAPK15, MAST4, PTPRD, MAP2K7, RARA, NR3C2, CSF1R, MAP2K6, CDC20, DDR1, PTPRG, KIT, NR1I3, NR2E3, SCYL3, CAMKK1, MAPK10, BMX, GUCY2D, EGFR, DYRK4, MAP3K13, TAOK2, IGF1R, CDC7, CSNK2A2, TGFBR1
